Source: Rummagene, which extracts columns of genes from supplementary tables. Genes are given as human symbols even where the study used another organism, and not in the table's order.

Genes (64): ABCA3, ABCG2, SLC22A2, ABCC1, SLC3A1, SLC10A2, SLCO2B1, AQP1, ABCC5, SLC7A5, SLC3A2, SLC25A13, SLC7A6, ATP7B, SLC19A2, SLCO3A1, ABCB6, SLC19A3, SLC38A2, SLC15A2, ABCA5, SLC7A7, ATP6V0C, ABCC3, ABCC10, SLC2A2, ABCF1, TAP2, SLC31A1, SLC28A2, SLC7A8, ABCB1, SLC28A3, SLC28A1, SLC22A8, MVP, ATP7A, AQP7, ABCA9, SLC2A3, SLC22A6, SLC7A9, ABCD3, SLC5A4, SLCO2A1, ABCA4, SLC22A3, TAP1, ABCD4, VDAC1, ABCC4, SLC29A2, SLC16A1, SLC22A7, SLC2A1, SLCO4A1, ABCC2, ABCD1, SLC29A1, ABCA1, SLC19A1, VDAC2, SLC15A1, ABCA2
Column: 43440_2024_665_MOESM1_ESM.docx-0-gene

Genes (72): ABCA3, ABCA9, SLC22A9, ATP7A, SLC25A13, SLC7A9, ABCC10, SLCO1B1, SLC10A1, SLCO2A1, SLC7A7, ATP7B, SLC29A1, ABCC2, SLC29A2, SLCO2B1, ABCC5, SLC22A1, SLCO4A1, AQP9, SLC2A2, ABCD4, SLC22A7, SLC19A3, ABCA1, SLC16A1, SLC28A1, SLC22A3, SLC7A8, ABCF1, SLCO1A2, ABCB4, SLC28A3, SLC15A2, TAP1, ABCB11, VDAC2, SLC3A2, SLCO1B3, SLC2A1, ABCA2, VDAC1, AQP7, ABCG8, SLC19A2, ABCD1, ABCC1, SLC15A1, ABCC3, SLC3A1, AQP1, ABCC4, ABCA4, SLC38A2, SLC16A2, SLC7A6, ATP6V0C, TAP2, SLC5A1, ABCA13, SLC31A1, MVP, SLC2A3, ABCB1, SLC7A5, ABCB6, ABCC11, ABCD3, SLC19A1, ABCA5, ABCG2, SLCO3A1
Column: 43440_2024_665_MOESM1_ESM.docx-1-gene

Paper: PMC11582170
